Paper: PMC7791172
Source: Rummagene, which extracts columns of genes from supplementary tables. Genes are given as human symbols even where the study used another organism, and not in the table's order.

Column: CPR-54-e12958.nxml--Susceptible_genes
Caption: The relationship between Paneth cells and Crohn's disease has been widely reported (Table **1**)  CD‐susceptible genes and their roles for Paneth cellsNOD2ATG16L1IRGMWntLRRK2HDACsCasp8XBP1
Genes (5): IRGM, XBP1, ATG16L1, NOD2, LRRK2
